Paper: PMC13791537
Gene lists read by software from the paper's tables and supplementary files (Rummagene). Names were converted to human gene symbols, whatever the organism studied; row order is not kept.

Column: 12991_2026_695_MOESM1_ESM.xlsx-Table_5-Unnamed_5
Genes (7): CAMKMT, DCC, HTT, MED24, MSRA, RBM27, SELENBP1
